Gene lists read by software from the paper's tables and supplementary files (Rummagene). Names were converted to human gene symbols, whatever the organism studied; row order is not kept.

Genes (8): LGALS12, FABP4, LPL, SDR16C5, LIPE, CIDEC, ADIG, ADIPOQ
Column: 12864_2022_Article_8627.nxml--gene_symbol
Caption: analysis, 8 genes with more than 30-fold change were verified by Q-PCR analysis (Table **1**)  Eight Genes Preferentially Expressed in Porcine Adipose TissueFABP4ADIPOQLIPELPLLGALS12CIDECSDR16C5SMAF1

Paper: PMC9128115
